Paper: PMC10236148
Source: Rummagene, which extracts columns of genes from supplementary tables. Genes are given as human symbols even where the study used another organism, and not in the table's order.

Column: cir-22-0621_supplementary_table_3_suppst3.xlsx-Cancer-selective_ncMAPs-Unnamed_8
Caption: Annotation of the COD-dipp ncMAPs  Click here for additional data file
Genes (19): OR9Q1, GNGT1, SOX30, TRPC5, SUN3, H4C13, EXD1, CTAG1B, CXorf49B, MGAT4D, CXorf49, KCNU1, CTAG2, TEX19, C1orf94, SLC15A5, H2BC3, ZC3H11D, CTAG1A
